Paper: PMC11255671
Gene lists read by software from the paper's tables and supplementary files (Rummagene). Names were converted to human gene symbols, whatever the organism studied; row order is not kept.

Column: main.nxml-Table_1-Sample_ID
Genes (6): BAG6, C6orf47, CLIC1, GPANK1, MSH5, PRB3
